Source: Rummagene, which extracts columns of genes from supplementary tables. Genes are given as human symbols even where the study used another organism, and not in the table's order.

Genes (5): CHRNA3, CHRNA5, PSMA4, SPMIP3, SPOCK2
Column: tp201241a.nxml--Nearby_genes
Caption: rs2036527, achieved genome-wide significance for one trait, CPD (β=0.04, s.e.=0.007, P=1.84 × 10−8, I2=41.6%, **Table 2**)  SNPs with meta-analytic P-values of <1 × 10−6 for CPD and AOICHRNA5C1orf100CHRNA3LOC503519PSMA4SPOCK2

Paper: PMC3365260
